Paper: PMC9241446 (part 40 of 50)
Source: Rummagene, which extracts columns of genes from supplementary tables. Genes are given as human symbols even where the study used another organism, and not in the table's order.

Column: DataSheet_1.xlsx-Supplementary_file_1-Unnamed_247
Caption: R-packages limma (28) and clusterProfiler (29) respectively. The gene set libraries for GSEA ( **Supplementary File 1**)  Gene set library for GSEA  Click here for additional data file
Genes (86): RNF24, RFC5, SRC, NRXN2, OR14I1, SP3, OPRM1, DFFA, MXD4, UBR2, YWHAB, GPER1, EEFSEC, RHOU, ITGB1, FCAR, PUF60, IGF2, KIF24, CXXC5, CSNK1E, ACER2, STK32B, ITGA5, VPS72, CFAP206, USP14, TOP1, NKX6-2, TP73, MGAT4A, FBXO41, NDN, SOX8, STX5, ERCC3, SKOR2, HGS, PIK3CB, BMX, KBTBD7, MST1, BUB3, IGFBP1, HTR3E, DGKQ, LMF2, DOC2A, FOXJ2, NFKBIB, CCL8, EPHB1, RREB1, DUSP16, DCN, IFNG, FXN, NGF, PITX2, TRAPPC6A, BEST1, RAB29, TNFRSF10B, ZNF429, MUTYH, ITM2B, SOX2, PIK3R1, MAN1C1, CCL1, ATP6V1F, PIDD1, NR5A1, IGF1, DIABLO, DVL3, ITGAX, MYLK2, COLEC11, USP27X, AQP4, KLHL15, HDAC4, HSPA5, BRAT1, CPO

Column: DataSheet_1.xlsx-Supplementary_file_1-Unnamed_248
Caption: R-packages limma (28) and clusterProfiler (29) respectively. The gene set libraries for GSEA ( **Supplementary File 1**)  Gene set library for GSEA  Click here for additional data file
Genes (87): ARHGEF9, TTR, RREB1, PITX3, SSTR1, LHX1, TRIM32, PTGIS, TNFRSF10A, MTOR, STX3, ITGAV, LAMB3, ZMYND8, PDCD6IP, OR13F1, OR13G1, PIK3CG, PTK6, CDK5, MIPEP, TBC1D13, DHX58, USP28, SALL1, IL9R, UCP3, HNRNPDL, FAN1, NOTCH1, P2RY1, WNK3, CCL7, SIM1, HDAC1, USP15, RNF26, IL1B, TP63, GOLPH3, HTR3B, HDAC6, HSPB1, LRP8, PIK3CB, ARAP3, PIK3CD, CUL5, LBP, PIK3CA, TNFAIP8, CDK9, IGF2, CCL5, CCL2, DHDDS, CCKBR, AKAP8L, WFS1, P4HB, SNRPA1, MAP3K9, CCIN, EPHB3, SHC1, CBY1, ATP6V1H, MC1R, NTRK1, UBR1, KLHL7, MAGOH, ZNF549, INHBA, POLR2D, CFC1B, MLC1, VEGFC, USP16, COMMD7, ATRIP, TCL1A, WIPF1, RNGTT, FOXJ1, IFT22, ASXL1

Column: DataSheet_1.xlsx-Supplementary_file_1-Unnamed_249
Caption: R-packages limma (28) and clusterProfiler (29) respectively. The gene set libraries for GSEA ( **Supplementary File 1**)  Gene set library for GSEA  Click here for additional data file
Genes (81): TNFRSF8, IL10, RASGRF1, BCL6, FUZ, USP10, PPP5C, FBXL18, IFNK, AKAP8L, CRKL, VAPA, ADRM1, NRXN1, MALT1, HDAC2, REC8, RNF181, EPHB3, EPHB2, CDK4, GM2A, FOLR2, GCC2, POLR2E, WIPF2, ITGA4, BCL2A1, CYP26C1, STK3, STX4, ZNF418, TBX5, USP27X, TP53INP1, ATP8A2, KLHL8, PTPN23, CD24, DHX30, TMEM132A, OR2H2, ITGB3, STX2, NTRK1, SFTPA1, SSTR2, CPQ, PDE4B, CEP290, KLF4, SPDYA, RNF24, RBM41, UST, LSM4, SNW1, GAB1, TOX3, NET1, PGM2, MCM2, CCL5, PITX2, GPM6A, FBXO45, ATP2B3, DHPS, RFC2, ITGA1, MAP7, SALL2, ZNF548, ABCF1, NUAK1, FST, TFF2, TP73, ZNF622, PIAS1, APPBP2

Column: DataSheet_1.xlsx-Supplementary_file_1-Unnamed_250
Caption: R-packages limma (28) and clusterProfiler (29) respectively. The gene set libraries for GSEA ( **Supplementary File 1**)  Gene set library for GSEA  Click here for additional data file
Genes (88): RNF25, ANGPT1, SNRNP48, EPHB2, INSRR, TRA2B, HNF1A, PGM1, FLT3LG, TRADD, DBH, VAPB, HTR1A, IRF1, ERBB2, RFXANK, RPS6KB1, NIPBL, FBXL19, EYA1, IL3RA, RB1CC1, EEF2, USP16, POFUT3, SFTPA2, SNW1, DHRS1, ADAMTS13, NHERF1, TMEM231, DHX58, GOLGA4, CUL3, USP11, CXXC1, DDX20, NODAL, ATR, PPM1A, CISH, VEGFD, DHX32, CCL4, CSK, KLF2, TERF2IP, PSMD14, EPHB4, NGF, DRD1, PIK3CA, TRIM44, WIPF3, STK4, TFAP4, ZNF665, ARNT, DAPK2, ZIM2, LEPR, TNFRSF6B, ATP2B2, SOX9, KBTBD2, ATP6V0C, RAB29, RFC3, ITGAX, FGA, SPATA6, STK32C, SHARPIN, OR10Q1, MAP3K10, PIK3CD, TBC1D16, FGF10, ZNF639, HASPIN, SLC25A5, CUL5, ITGA5, MAPK3, WIPF1, HDAC9, TNFRSF25, IKZF1

Column: DataSheet_1.xlsx-Supplementary_file_1-Unnamed_251
Caption: R-packages limma (28) and clusterProfiler (29) respectively. The gene set libraries for GSEA ( **Supplementary File 1**)  Gene set library for GSEA  Click here for additional data file
Genes (84): KLF4, PTPRN2, RNF26, UBA52, ATP6V0B, RBMX, EPHB4, PGF, CDK2, HSPD1, ADCYAP1, RCOR3, DTX3L, CRIPTO, CCL5, RNF10, P2RX7, ERLEC1, BDNF, MARCKS, RASGRF2, ITGB7, CSHL1, MYO1B, KLHL6, PIK3CD, USP10, HTR3C, CIITA, OR2H1, IKZF3, TNFRSF9, DHX33, MEIS2, AAK1, BIRC5, RAE1, RINL, SRPK1, CDSN, ERBB3, LSM3, KLHL9, TNPO1, DAPK1, ARHGEF6, DUSP10, BCL3, DHRS11, GPM6B, NCAM1, ZNF302, RAB5A, ESR1, IGFBP5, FBXL16, CCL3, LAMB1, PTEN, ITGAV, PIK3R1, NUMBL, IL11, VEZF1, TBC1D17, FOXE3, PBXIP1, BMPR1A, HTR2C, ASCC1, USP12, CPZ, CASP1, SIRPG, SSTR3, KLHL18, NTRK2, DDIT4, POLR2F, RPRD2, CCL4, MCM3, TPR, ZNF789

Column: DataSheet_1.xlsx-Supplementary_file_1-Unnamed_252
Caption: R-packages limma (28) and clusterProfiler (29) respectively. The gene set libraries for GSEA ( **Supplementary File 1**)  Gene set library for GSEA  Click here for additional data file
Genes (84): ERBB4, HAND1, ID2, CCL2, KIF27, BAG3, EPHA10, LAMB3, RABEPK, KBTBD3, ACVR1, FBXL14, PTGFR, SHC2, ATP2B1, KLHL11, DHX16, USP13, PAF1, AURKAIP1, HMGB1, OR4L1, POLR2G, PRR5L, UFSP2, PPM1F, ADRA2A, EYA3, DAPK3, CCNQ, FGB, PTK2B, TICRR, HTR2A, GOLGA5, NSF, TRIM25, CDCA7L, FBXL18, ITGA3, MARCKSL1, STAT5B, DHX34, USP11, WNT2, DYNC2LI1, PIM1, BMPR1B, ZNF417, TBX5, PPP1R17, ZNF668, RAB13, SMARCC1, MED27, WIPF2, IGFBP4, TYK2, NR4A2, ZBTB32, SSTR4, ATP8B2, IKZF4, CDK7, ZNF544, SRPK2, ATRAID, EPHA6, HMGB3, MMP9, KRT1, PGM2, INSRR, STX3, VEGFA, BCL2, PIK3C3, NF2, ARHGEF7, FLCN, GREM1, MALT1, SPRY4, PHB1

Column: DataSheet_1.xlsx-Supplementary_file_1-Unnamed_253
Caption: R-packages limma (28) and clusterProfiler (29) respectively. The gene set libraries for GSEA ( **Supplementary File 1**)  Gene set library for GSEA  Click here for additional data file
Genes (87): PAF1, KDELR3, EPHA8, EIF4E2, RNF24, POLN, MTSS1, KLF5, PGM1, ZNF543, NBEAL2, TGFBR1, ELF5, CASP3, NFKB1, ADAMTS12, HTR3A, SOX4, FLT1, EPHA5, DOC2A, PPM1D, CSNK1G3, RAB4B, WNK1, PPM1F, WNT3, LIF, CEP290, GOLGA6B, EGR1, ILK, ZBTB4, CCL5, DHX35, TNFRSF4, SMC1A, MED20, OR6P1, TRAT1, ARHGEF1, HHEX, PIK3C2A, SPZ1, CCL1, EIF4A3, UFC1, CCL4, ZNF658, TP53INP1, RCOR2, STX2, CCL3, DIP2A, TTN, CD28, HTR2B, ITGA6, ZNF649, WIPF3, TBX1, CUL2, ITGA4, PYY, RGCC, EDA, PTEN, MCM10, FBXL19, NTRK3, POLR2H, ATP8B1, TYRO3, IKZF3, MBOAT2, NOS1AP, RAB5B, FBXL15, MKNK1, ITGA2, HAND2, NME2, IGFBP3, NLRC4, USP12, ZNF547, RBM5

Column: DataSheet_1.xlsx-Supplementary_file_1-Unnamed_254
Caption: R-packages limma (28) and clusterProfiler (29) respectively. The gene set libraries for GSEA ( **Supplementary File 1**)  Gene set library for GSEA  Click here for additional data file
Genes (80): MET, CUL1, KLRG1, EIF4G1, KRT18, FOXN1, PPP2R5C, PKHD1, DUSP22, TBC1D5, CCL3, CSHL1, SUMO1, PDZRN3, SPIDR, ZIM3, ISY1, LRRC41, MAPK9, SMARCC2, SEC22C, SNRPB2, SSTR5, FEV, ZNF426, PCDH10, FLCN, FBXL12, TBX1, MKNK2, SOS2, PGR, MC4R, SGTA, DIRAS1, OXSR1, SEC11A, GABRG3, CLN3, KHDRBS1, ADRA1D, PAK1IP1, KLF4, OR7A5, EPHA8, ZKSCAN3, MAPK14, HDAC4, FBXL16, ASCC2, IFT20, DRD5, ZNF607, LRRC4B, AGFG1, BMP2, MSTN, RASGRF2, USP13, DCLK3, IFT27, MED12L, PTPRN2, CRY1, CCL2, WNK2, ARRB2, DPP3, RASSF2, RCOR1, BMPR2, TNFAIP1, ATP6V0C, STK3, PAXIP1, EIF2S3, XBP1, TBC1D16, VAV1, DHX36

Column: DataSheet_1.xlsx-Supplementary_file_1-Unnamed_255
Caption: R-packages limma (28) and clusterProfiler (29) respectively. The gene set libraries for GSEA ( **Supplementary File 1**)  Gene set library for GSEA  Click here for additional data file
Genes (85): E2F1, BRIP1, TBC1D17, CTR9, ZMPSTE24, POMT1, FBXL18, EPHB1, BRCA1, KBTBD8, DAB2, DKC1, TBX5, HMGB1, ZFP91, HDAC1, CRISPLD2, HNRNPA0, IL13RA1, SEC22B, ZNF300, KRT1, POLR2I, NFE2L2, LTN1, LCK, MLXIPL, H2AX, BAHD1, PPP2R5B, NTRK1, CUL4B, FOXC2, CHUK, NELFB, MAPK1, IL36G, ACOD1, SPRY3, OPRL1, EPHA7, CEACAM5, WNK3, CXCL9, MSLN, GOLGA6A, RAP2A, FBXO31, ZNF546, FCGR1A, NFKB2, PKHD1, INSM1, VCL, ITGA3, AGFG2, HAND2, L3MBTL1, POLG2, PCDH15, CSK, MAPK8, FOXE1, TNKS2, BAK1, FBXL14, VAV2, STK4, SPRED1, OR2B11, ZNF613, ERBB2, EIF2S2, ZNF606, TCL1A, LRRK2, MCOLN1, ZNF776, OR51E2, PDS5B, IRF3, MCMBP, PTEN, ATP6V0B, POLDIP3

Column: DataSheet_1.xlsx-Supplementary_file_1-Unnamed_256
Caption: R-packages limma (28) and clusterProfiler (29) respectively. The gene set libraries for GSEA ( **Supplementary File 1**)  Gene set library for GSEA  Click here for additional data file
Genes (80): BMPR2, FOXC1, PDIA3, FGG, BAK1, MAP2K6, MED23, BIRC5, DHX37, POMT2, FBXL19, ZBTB48, KNG1, DMBX1, PDIA6, CFAP46, MED18, HTR2B, GABRG2, CDC40, FLT3, SLPI, USP18, KISS1, KALRN, DDX23, PIK3R1, ARRB2, RAPGEFL1, CIDEA, POLA1, DPP4, BMP10, WNK4, LSM14A, IRAK1, RABL2A, MAEA, CD28, TBX1, MEN1, KLF1, KLHL42, FER, RAB3C, ADRA1D, ALK, MAPK15, NBEAL2, PDZRN4, DLAT, TCL1A, ZNF605, DNMT1, FOLR1, FBXL15, EIF2S1, EIF2AK2, WNT3, SOX9, SPRY2, ESRRB, NSMCE3, POLR2J, IKZF1, SIN3A, PDLIM4, OR10A3, ZBTB2, LAMB2, GRM5, SBK2, FYN, ETS1, TXNIP, VEGFA, NCOA3, FURIN, BCL3, ZNF304

Column: DataSheet_1.xlsx-Supplementary_file_1-Unnamed_257
Caption: R-packages limma (28) and clusterProfiler (29) respectively. The gene set libraries for GSEA ( **Supplementary File 1**)  Gene set library for GSEA  Click here for additional data file
Genes (82): USP19, GBA2, ITGA2, NPBWR1, CBLL1, CASQ1, IKZF2, MAPK8IP2, TNKS2, SOS1, NKX6-2, TMEM63A, P2RX7, RPS6KA2, BEND5, IL1B, RNF20, BRCA1, ERBB3, DHX38, LHX9, TIE1, LGALS1, CCL3, FBXL12, METRNL, ARHGEF2, FBXO22, NOS1AP, AKAP8L, TMIGD3, KCTD2, H2AZ1, DUX4, PPM1D, ARNT, DCLK2, RABL2B, NSF, DLD, PDE12, ZNF516, OR10A2, EIF4G1, OTOR, LRRK2, RRAS, ZNF420, MND1, BTK, TSLIG3B, RANGRF, RASGEF1A, MAPK14, SOX8, APH1B, CTR9, DR1, CUL4A, MET, CKAP4, EPHB3, CXCL2, PPP2R5E, HMGB2, MED26, TCF3, ARRB2, ADORA2B, SPDYE1, HSP90AB1, ZC3H6, TMEM17, EPC1, MAPK3, RAB3D, CEP135, HNRNPA3, VAV3, ITGAV, RPL10L, TOP2B

Column: DataSheet_1.xlsx-Supplementary_file_1-Unnamed_258
Caption: R-packages limma (28) and clusterProfiler (29) respectively. The gene set libraries for GSEA ( **Supplementary File 1**)  Gene set library for GSEA  Click here for additional data file
Genes (80): PITX3, TRPM4, TOPORS, ARRB1, EPC2, EPHB2, RSL24D1, RAB4B, P2RX6, EPHA2, ZBTB1, NSMCE4A, YBX1, ESRRA, DNMT3B, MDM2, DLST, FBXO21, PIR, TTBK1, RAB3A, RUNX3, SDC1, KCTD5, CXCL1, BRCA2, ERBB4, DAPK1, TSSK1B, VEGFB, RNF20, ERC1, STXBP2, NSMCE1, MAPK1, AXIN2, LMTK2, POLB, CASQ2, SMYD2, APH1A, LRRC4C, MDM4, FBXL13, TMIGD1, PTPRC, BET1, OR10A5, HDAC2, STK11, USP18, BNIP3, TP53INP1, ADORA2A, LTBR, SHC1, RGCC, PPP2R5D, CD27, MFAP3, DET1, YAF2, MCL1, HGS, IKZF3, CEBPA, CEP131, CASP3, PCDH19, SPRY1, FBXO32, SNRNP35, KRAS, NPBWR2, RHOH, TNFSF10, PLG, CRISPLD2, HAND1, UHRF1

Column: DataSheet_1.xlsx-Supplementary_file_1-Unnamed_259
Caption: R-packages limma (28) and clusterProfiler (29) respectively. The gene set libraries for GSEA ( **Supplementary File 1**)  Gene set library for GSEA  Click here for additional data file
Genes (79): IMPACT, BIRC6, FBXL13, SLPI, RHOQ, ADPRHL1, EID2B, APOE, ZPR1, SCIN, TP63, IKZF1, MTOR, KLF4, RPL10A, TAF1, BAK1, CDC123, POLR2K, BAG6, HMG20B, TRIM22, SENP8, OR10A4, TNFRSF8, DRD2, GRB2, FHL2, FATE1, MED25, BECN1, TXK, NTRK2, PRMT5, U2AF2, CEBPA, HAUS5, GOLGA6D, PROC, ZC3H4, CXCL3, IKZF4, TRIM28, CHUK, RHOG, PPP2R5C, MAGEF1, NF2, CASP8, CD3E, IL11, RPL39L, FGL2, SLC25A18, SCIMP, MICAL1, MAPK13, ERBB2, FBXO44, SPDYE3, RAP2C, USP19, IRF4, TRIM68, FBXL15, UCN, COPA, LAMB1, RTEL1, UBA52, RAD9A, GCKR, ZNF540, FLT4, IRF9, EPHA1, KNG1, CDH17, PCDH18

Column: DataSheet_1.xlsx-Supplementary_file_1-Unnamed_260
Caption: R-packages limma (28) and clusterProfiler (29) respectively. The gene set libraries for GSEA ( **Supplementary File 1**)  Gene set library for GSEA  Click here for additional data file
Genes (81): P2RX5, NLK, EIF4A3, ZNF830, PITX2, TTR, MCIDAS, ZNF782, CEP43, TPD52L1, RPA2, PPP3CB, RAB3B, LTF, KLHL42, BTBD2, UBA52, NCK1, CDC34, PCDH17, IL13RA2, PIM2, RNF113A, ARHGEF7, CEBPZ, TBCK, STXBP3, CASP9, NOTCH1, ARTN, CBL, DPP7, POLB, BMP15, DRD5, TMEM63A, ABCD1, RAD9B, SFMBT1, PIWIL2, ERBB3, CRIPTO, SP2, SCLT1, AXIN1, ZBTB49, GOLGA6C, TBX5, SRF, FBXO30, RHOB, RAD50, EPHB4, CTSB, MED20, STAT5A, BCL6, NTRK1, DDR2, SHMT1, IKZF2, OR10A7, G6PC2, DCTN6, RABL2A, NPY4R, ORC6, MYLK2, NFKBIL1, ATP6V1A, BIRC7, U2AF1, EDN1, DVL1, TOP2A, TRIM25, DCLK1, SPDYE2, RPS27, ITGB8, TSPAN17

Column: DataSheet_1.xlsx-Supplementary_file_1-Unnamed_261
Caption: R-packages limma (28) and clusterProfiler (29) respectively. The gene set libraries for GSEA ( **Supplementary File 1**)  Gene set library for GSEA  Click here for additional data file
Genes (75): PRCP, COPB2, CXCL5, HAUS4, TRIM62, TLR9, IL1RN, MAPK3, CRP, TAF1, IFT22, ZC3H8, PPP2R5A, SOX3, PRLHR, NF1, RTF1, NOTCH2, UBC, SENP8, RABL2B, LEPROT, DDR2, MMP14, CEBPB, MICAL2, PPP1R13B, ZNF738, BCL6, ERCC1, HMG20A, NOP53, SMARCA2, MLXIPL, FBXO40, ATP6V1D, CSTF2T, MCF2L, DPP8, RPS26, SRF, EDN2, TCIRG1, RNF20, CDC34, MAPK14, DDR1, SEC14L2, IRF7, TMEM237, RAD21, STXBP2, RPA3, ZBTB5, BIRC2, DVL2, STT3B, POLR2L, IGF2BP3, TYK2, EIF4G2, OR10A6, IRGM, RHOQ, TP63, PPP2R5B, ZNF665, ADCYAP1, EPHA6, IL10, GLP1R, IGFBP7, CHUK, IRF3, P2RX4

Column: DataSheet_1.xlsx-Supplementary_file_1-Unnamed_262
Caption: R-packages limma (28) and clusterProfiler (29) respectively. The gene set libraries for GSEA ( **Supplementary File 1**)  Gene set library for GSEA  Click here for additional data file
Genes (78): ARHGEF2, VCP, LTBR, ECE1, HNF4A, PIWIL4, KLF2, ZNF302, CASP6, EPHA5, DLX1, BRCA1, CHMP2B, IL2RA, DVL3, ITGA6, HAUS7, PTEN, MDM2, EDN3, CITED2, P2RX3, HSP90AA1, SEC23A, ZNF660, TPT1, FOXI1, UTP20, SEC11C, MAPK12, MTOR, NFE2L1, SENP5, GRID1, HPS4, KCTD10, CALML5, EPHA4, BTBD1, RPS29, OR5M9, GMNN, RHOJ, CYTH4, ZNF600, IL3, MMP16, MED21, ZNF587B, CDK3, DDR1, UBA3, SART1, BLM, HNRNPA0, PEX14, CEBPD, CILK1, IL23R, RPA1, FGL2, GPER1, FYN, HMBOX1, CDC34, SMPDL3B, HID1, ORC5, TRH, IKZF4, LAMB2, FBXO41, APPBP2, GHR, SMUG1, NGF, NLRP2B, DMBX1

Column: DataSheet_1.xlsx-Supplementary_file_1-Unnamed_263
Caption: R-packages limma (28) and clusterProfiler (29) respectively. The gene set libraries for GSEA ( **Supplementary File 1**)  Gene set library for GSEA  Click here for additional data file
Genes (78): DRAP1, NFE2L2, DCTN3, CASP7, RABGGTA, IL15, CSF1R, IL2, SMNDC1, RALGDS, CDC42, CXXC1, RAB5A, TTK, GRID2, SRF, ADGRG1, PPP1R13B, KCTD10, EPHA8, ZNHIT2, EPHB2, ZHX3, PNP, FAM20C, CASP2, RHOV, CD38, SENP6, CAMK1, UBB, CHMP3, CCDC85B, GLRB, FHL1, ZNF544, CORO1B, XCL1, TSHR, FOXJ1, SIGIRR, OR2G6, KIF14, ORC2, FOXC2, ERCC8, STXBP3, TNFRSF12A, ZBED3, THPO, HAND2, ZNF738, IL2RB, NUP153, PIK3CD, DOCK9, PDE1B, IKZF5, TRAPPC2, CALCOCO1, ZFP90, RAD51, MMRN2, NEDD8, EREG, RPS28, BCAR1, HTR2C, ATP8A1, BCL3, MAPK10, RBM5, PPP2R5E, DLX4, CYTH3, TP53, MYO9A, STT3A

Column: DataSheet_1.xlsx-Supplementary_file_1-Unnamed_264
Caption: R-packages limma (28) and clusterProfiler (29) respectively. The gene set libraries for GSEA ( **Supplementary File 1**)  Gene set library for GSEA  Click here for additional data file
Genes (78): NUMB, HNRNPA1, FSHB, PTPRT, TNFSF13B, ULK3, RAD52, DPF1, FLT3, MOB3C, MAN1B1, BCL2, CD27, ZBTB4, IL10, PSD3, MDM4, ZNF543, GOSR1, TYRO3, BTBD3, HTR2A, SMARCA4, TRIB1, TRIM36, TNFSF11, ATM, P2RX2, CDC73, ASMT, DOP1B, TRIM25, TAF1, SCARB1, SART3, FMR1, MEN1, NEUROD2, PRCP, ORC1, KDM5A, CTSH, HAUS6, ZBTB49, SLC41A3, OR5M8, REG1A, PLEKHG5, ARRB2, OPRK1, ZNF749, KXD1, CCDC22, TNFRSF17, RPL7A, VEGFA, MET, RAB41, ECT2, RPL27A, MTOR, IL4, PPM1A, DDI2, AP4B1, PTPN11, AATF, RETREG1, MT1X, EPHA7, NPTN, MYO9B, CHMP2A, TRIM22, BARX2, CPNE1, PPP2R5D, U2AF2

Column: DataSheet_1.xlsx-Supplementary_file_1-Unnamed_265
Caption: R-packages limma (28) and clusterProfiler (29) respectively. The gene set libraries for GSEA ( **Supplementary File 1**)  Gene set library for GSEA  Click here for additional data file
Genes (75): PTEN, HLTF, NLRP14, DMBX1, BLK, CASP2, CAMK4, BABAM2, ZIM3, NFE2L3, MALT1, SOX8, ORC4, CDK1, ARRB1, ARID2, P2RX4, ITGAV, RAB5B, KRAS, POLR2A, CALML5, FAM20A, EPHA3, PPM1B, ACTN4, TWIST1, PML, ARRB2, ANAPC5, MORN4, ERCC4, CYTH2, HAUS1, ATMIN, LAMB1, FOXC1, HCRTR1, CHMP7, NTRK1, UBD, CREBZF, MCTP1, TNFRSF1A, ESRRG, SPRY2, EPC1, TOX3, HHEX, ZNF862, DSCAM, SLC35A1, ZNF746, KLF6, TRIM37, GAB2, CASP1, TTN, TNFRSF18, ZNF841, ADPRHL1, P2RX1, CPNE3, EPHB6, RAB44, SLC41A2, IL7, CD36, HTR2B, RHOU, SIK2, TRIM71, RAB5A, DCTN2, RNPS1

Column: DataSheet_1.xlsx-Supplementary_file_1-Unnamed_266
Caption: R-packages limma (28) and clusterProfiler (29) respectively. The gene set libraries for GSEA ( **Supplementary File 1**)  Gene set library for GSEA  Click here for additional data file
Genes (75): HAND2, IFT27, DCTN5, SMURF2, GTF3C2, RUNX2, IDE, ACTC1, NDNF, B2M, TRIM21, ZBTB46, CIITA, ERCC8, ZBED1, ITGA1, NUP155, ZFP2, IP6K3, DDIT3, CHUK, CD34, CAMK1, ATP12A, SOCS2, GPR37L1, OPA1, MCM7, CASP3, OR4K5, FOXN4, RANBP2, ASPH, ERCC2, HMBOX1, COA8, RIT2, TNFRSF1B, VEGFC, ULK2, MFGE8, EEF1B2, DTD2, PHB1, TOP1MT, PSD2, ZNF300, PIN1, MSTN, MPDU1, RPS21, PNP, ZHX1, OXT, FGF7, POLR2B, HAUS3, FBXO2, EPC1, DTL, CHMP5, MET, HCN1, IFIT1, FLT1, GABRG1, NOTCH1, TFAP4, U2AF1, ZNF609, RAB7A, G6PC3, BMP10, LSAMP, UBA52

Column: DataSheet_1.xlsx-Supplementary_file_1-Unnamed_267
Caption: R-packages limma (28) and clusterProfiler (29) respectively. The gene set libraries for GSEA ( **Supplementary File 1**)  Gene set library for GSEA  Click here for additional data file
Genes (78): SFMBT2, DDIT4, MDM2, IRS1, TENT4A, UBP1, RAB7B, ORC3, ZACN, FBN1, ADRA1D, MPP3, TP63, MRPS18C, ARNT, VDR, BOK, OR1E2, POLR2A, ANAPC5, ACKR3, CPNE1, ARHGEF4, NEDD9, AMH, SFRP2, EREG, CPXM2, TNFRSF1A, MST1R, IL6, GTF2A1, PSD4, INS, ESRRB, DDR2, IRF7, ZHX2, PLG, BNIP3, EEF2K, RAB3C, RAB43, DTX3L, MET, UBE2E3, CCDC62, CALHM2, DHX29, NPM1, CBY2, ARRB1, GOSR2, RNF10, DTNBP1, TRA2A, HAUS2, ULK1, FAM20A, DSP, CAMK2D, HTR3D, NLRP13, TBX2, NXN, ACSL3, ICAM1, LAMC2, VEGFA, TBCK, ARSA, ORC2, KCTD13, LIF, MAFB, TNFRSF21, HTATIP2, HIVEP1

Column: DataSheet_1.xlsx-Supplementary_file_1-Unnamed_268
Caption: R-packages limma (28) and clusterProfiler (29) respectively. The gene set libraries for GSEA ( **Supplementary File 1**)  Gene set library for GSEA  Click here for additional data file
Genes (76): SRY, DDIT3, SMURF1, SMARCC2, ZNF420, RAB3D, MATN3, CPNE3, PPM1F, LTK, NCOA2, GTF3C3, CD28, RBL2, CCN1, ZBED6, NIPBL, DCTN4, MAX, NFKB2, RORB, CRK, FIP1L1, UBE2E1, FOLR1, PPP2R5A, ATP8A2, CPXM1, IFT22, NLRP12, DUSP15, ADAMTS1, NIF3L1, CD38, POLR2B, EPHB6, E4F1, VDAC2, METAP1D, HTR3E, ADRB2, STUB1, MPPED2, CALHM3, MTOR, MRPS18B, FAM20B, ERCC3, TENM1, ZFP1, IP6K2, OR2G3, CHMP6, HELB, RPS20, OPRL1, VPS36, TOPBP1, RRAGB, SPTBN4, MYOCD, ARSB, CAMK2A, DIP2A, FAN1, H3C15, SMARCD3, ALPK3, VEGFD, TNFRSF14, ACTN4, INPP5D, SFRP1, PIK3CB, VEGFA, KIAA0586

Column: DataSheet_1.xlsx-Supplementary_file_1-Unnamed_269
Caption: R-packages limma (28) and clusterProfiler (29) respectively. The gene set libraries for GSEA ( **Supplementary File 1**)  Gene set library for GSEA  Click here for additional data file
Genes (76): GTF2A2, CCNE1, EVI5L, HTR3B, CDC42, MPV17L2, SPRY2, IGSF8, FYN, FLT1, XRCC5, DCTN1, TP63, SIK3, VDAC1, IL11, NTRK1, FOXM1, SACK1H, SCRT1, ARHGEF5, NLRP11, MT2A, RAB5C, RRAGA, ZBTB38, PTPRJ, VPS35, CUL9, WNT16, TSG101, BCOR, APPBP2, RSPH9, OR1E1, ATP6V1A, DUSP19, PPP2R5C, ESRRA, POLR2C, ERCC8, RTN4RL1, IRS2, PCBD2, IL15RA, CTSH, UBC, ZNF622, ADRA1B, CLSPN, CAMK2B, CNBP, FLT3, CASP1, TRIM32, RPS23, RHOG, SGK2, HCN2, KMT2A, ACTN2, ACVRL1, IL1B, TRIM29, B2M, ITCH, ZNF746, MAPK9, WDR6, CDK6, MRPS18A, UBA7, HDAC4, EIF2AK2, RBM14, AQP1

Column: DataSheet_1.xlsx-Supplementary_file_1-Unnamed_270
Caption: R-packages limma (28) and clusterProfiler (29) respectively. The gene set libraries for GSEA ( **Supplementary File 1**)  Gene set library for GSEA  Click here for additional data file
Genes (76): IL18, CD46, ZFP1, MAGEL2, ARSA, MED23, MUTYH, INS, DUSP10, CUL5, ZNF587B, ADRA1A, FIP1L1, NTAQ1, RRAGD, IRF1, MAPK8, ZBTB33, TOX4, GCM2, LTK, BCL2A1, STK11IP, ERCC6, NUAK2, RPS25, NLRP10, MTA3, SGK3, ZNF540, IFT57, RAB5A, CYTH2, UBA52, PUF60, KMT2D, SYNCRIP, EIF4EBP2, MET, YAF2, ZFP3, SLC25A10, TP53, RAD51, FEM1B, RREB1, AXIN1, DRC2, UBB, KCTD13, RAB4A, PIK3CB, AXIN2, RAB3A, NPM1, MIB1, NCOA3, LCP1, NOTCH1, PGPEP1, CNBP, PLEK, TMED10, ZBTB48, CD3E, SIK1, ARHGEF2, NGF, HTR3C, KRAS, CALCRL, CTNNBL1, DDR1, OR2G2, VPS35, BARHL2

Column: DataSheet_1.xlsx-Supplementary_file_1-Unnamed_271
Caption: R-packages limma (28) and clusterProfiler (29) respectively. The gene set libraries for GSEA ( **Supplementary File 1**)  Gene set library for GSEA  Click here for additional data file
Genes (74): HTR3A, FOXD3, ZHX3, ATRIP, EPOR, STUB1, UBA52, DDX6, OR4K3, PPP2R5C, UBA6, FNIP2, RAB17, BFAR, CUL7, KALRN, ARSB, USE1, SGK1, RAB3A, KLF4, BMPR2, EPHA1, RTKN2, PIDD1, MTCL1, MLXIPL, CIDEB, SYNGAP1, MGRN1, FLT1, RAMP3, SURF4, DUSP28, TENM1, TOX3, CSK, RRAGC, C2CD4A, RTN4RL2, TRIM24, PKD2, RBL1, DARS1, TRIM28, WNT11, OSMR, CREM, RAMP2, IL36A, HYPK, HDAC1, FEM1C, AFG3L2, FLT3, CYTH1, IL2RA, POLR2D, RPS24, ZNF782, CLCA2, RHBDF2, CNTLN, GLIS2, MIB2, PDCD10, PIK3CA, CRK, DLC1, CD40, MAPK15, ARRB1, TRIM33, CD27

Column: DataSheet_1.xlsx-Supplementary_file_1-Unnamed_272
Caption: R-packages limma (28) and clusterProfiler (29) respectively. The gene set libraries for GSEA ( **Supplementary File 1**)  Gene set library for GSEA  Click here for additional data file
Genes (74): ERBB4, ACVRL1, NOP53, KDR, XRCC5, RAB5B, PATL2, FOXG1, UBR5, ANGPT1, TCF7L2, FLT4, FOXA2, SALL1, RSPH1, PWP1, MBTPS1, POLR2E, SLC11A1, PLEKHG5, OPRD1, LTBR, SKIL, GABRG3, FEM1A, THOC6, CDK4, CUL4B, EREG, PTPRG, SLC24A3, ZNF419, RORB, FOXD2, FOXD3, SOX2, GTF3C4, SPRED1, KMT2D, C2CD4B, LEP, MAPK3, NME1, APC2, RNF14, H4C1, BARHL1, MSTN, CUL5, UBA52, IFNLR1, TFAP4, DYNC2H1, ATP6V1D, MAPK9, NCK1, PIK3CA, KRAS, GAN, MTHFS, CLCA1, OR4K2, SMARCA2, IL2RB, EIF2B4, TSFM, CYTH3, DIS3L2, RBL2, EPHA4, KNG1, XIAP, POLR2C, FLT3

Column: DataSheet_1.xlsx-Supplementary_file_1-Unnamed_273
Caption: R-packages limma (28) and clusterProfiler (29) respectively. The gene set libraries for GSEA ( **Supplementary File 1**)  Gene set library for GSEA  Click here for additional data file
Genes (73): RORC, ARRB2, TTC5, OR5M3, HCRTR2, ARHGEF3, IL2RA, CUL4A, MCM10, CCAR1, COPA, MAPK8, TOX2, ITCH, IL3RA, ZNF418, GPER1, PTGIS, SOCS2, FOXD1, HDAC2, CCL3, CUL3, MET, EPHA3, COX7B, HEATR1, CIITA, STN1, XRCC6, NCK2, PPM1A, RHBDF1, MXRA8, ATP6V1F, FLT4, NTSR1, NIPBL, ISCA2, GK3, BCL6, BNIP1, TRA2B, VEGFA, C2CD4C, GHR, IFT38, RNF14, TCL1A, RECK, SPRN, PIWIL1, ARL6, STK11IP, CDK6, TRIM15, SLC24A2, TNFRSF11A, TNP1, PALM3, NCOA1, POLR2D, MUC15, TBX3, SFRP1, CBLL1, OPRM1, PMF1, XIAP, DZIP1, APLN, RFC4, SMURF1

Column: DataSheet_1.xlsx-Supplementary_file_1-Unnamed_274
Caption: R-packages limma (28) and clusterProfiler (29) respectively. The gene set libraries for GSEA ( **Supplementary File 1**)  Gene set library for GSEA  Click here for additional data file
Genes (72): MAGEA3, SSTR1, ITGA9, ITGB3, RNF10, INTU, ATP6V1H, RAB3B, DRD1, POLR2E, PTEN, ZHX1, NME2, SCMH1, INS, SFRP2, ZNF417, NCK1, RTEL1, IL2RB, MPZL1, IFT27, CALR, SRF, SLC24A5, EPHA2, PIK3CB, SURF4, NEDD4, HCK, LIMD1, PWWP3B, ITGB8, ZNF500, AKR1B1, RFC5, NCOA6, GABRG2, POLD4, MPHOSPH10, FHL2, ARL3, NFAT5, POLR2F, KLHL6, TNKS2, HRH2, TRIM71, MAPK13, ADRB2, BMAL1, KLHL11, IL36B, COMMD3, OR4K1, ZNF660, PPM1B, GZMB, CCL5, CRK, FASLG, ACVR1, PLEKHG2, ZFP90, F2RL1, HDAC6, ATRX, APC2, SCYL1, APP, MAPK3, IL3RA

Column: DataSheet_1.xlsx-Supplementary_file_1-Unnamed_275
Caption: R-packages limma (28) and clusterProfiler (29) respectively. The gene set libraries for GSEA ( **Supplementary File 1**)  Gene set library for GSEA  Click here for additional data file
Genes (76): HAND1, RNF11, POLR2G, CAMKK2, NCOA7, CDK2, CDK1, FBXO45, SLC24A4, KIT, PIK3CG, EPHA1, RAB3C, MRPL1, C2CD4D, SYS1, TP53RK, ADRB3, ARRB2, DAPK1, FNIP1, POLB, LTB, PRG3, P2RY6, TRIP12, AAMDC, PIK3CA, CLOCK, CDC34, AXIN2, CEBPA, ZNRF1, UBR3, SLC11A1, CUL2, PAG1, HLA-DRA, E2F6, CFAP20, KLK6, GLIS1, IL1B, PTEN, CXXC1, ZHX2, CCAR2, CDK5R1, HM13, ARHGEF9, MXI1, CLCA4, THBS1, SMARCA1, NSMCE3, PPP3CB, CDC14A, FUZ, ZNF416, GTF3C5, POLR2F, DRD2, NCK2, PTK2B, SLTM, TRAPPC2, RFC2, MAPK14, CORT, MAEL, GAREM1, MAPK3, REG1B, ERAP1, MAPK1, PDE2A

Column: DataSheet_1.xlsx-Supplementary_file_1-Unnamed_276
Caption: R-packages limma (28) and clusterProfiler (29) respectively. The gene set libraries for GSEA ( **Supplementary File 1**)  Gene set library for GSEA  Click here for additional data file
Genes (75): GTF3C6, RPS6KA5, CXXC4, TRIP10, VEGFA, DEPDC1, PHB1, POLR2H, ITGB1, INPP5K, GRM4, ZKSCAN3, HRH1, POLR2G, NOVA1, ENDOV, RAB3D, TNNI2, FSHB, CCL3, CASP9, SLC24A1, ZNRF2, CDK4, PTPRC, GZMA, COPB2, MAGI2, THBS1, XIAP, PCSK9, ACTR1A, FOXM1, STK36, MXRA7, EPHA4, LTA, ZNF706, CCL2, COA1, GSPT2, TNP1, CNBP, BCL2, DAPK3, ITIH2, UHMK1, VPS35, EBAG9, DCTN3, WAC, SPOPL, BMAL2, GLRX2, MUSK, RAP1A, PPBP, PPM1D, PYDC1, TRDN, ESRRG, TBX2, EEF1E1, ADAMTS8, VCX, RNF13, ZNF536, ATP6V1G1, XRCC6, KCTD17, RRAGA, MAPK11, SSTR2, OR5M1, CUL1

Column: DataSheet_1.xlsx-Supplementary_file_1-Unnamed_277
Caption: R-packages limma (28) and clusterProfiler (29) respectively. The gene set libraries for GSEA ( **Supplementary File 1**)  Gene set library for GSEA  Click here for additional data file
Genes (76): GLRB, ARHGEF6, BST1, RAB3A, NFE2L2, RFC3, EFEMP1, HMGA1, POLE, ZNF415, GZMA, TULP3, CCR7, ERAP2, ITGA8, MGRN1, FBXO27, FOXH1, BCL2, COMMD3, WIPI1, INSR, MTOR, MAPK1, PML, FOXN4, ACTN1, VLDLR, CUL2, TRIM33, MAPK7, DTX1, IFI16, RNF11, SNRPB2, SLC5A12, HECTD1, GSPT1, SFRP4, IRX2, TP53, IPO4, MSTN, CORO1A, CASP2, CCL2, POLR2H, ABCC4, MXRA8, TNFRSF4, CACNG7, OR10AG1, RPS6KA5, TBXA2R, CAMK2N1, TFAP4, DDT, DCTN2, NUAK2, IL18, NUP42, UBE2L6, ACKR4, SRY, STK38, APC, HDAC1, NTRK3, GDI2, RORA, KALRN, IRF3, TNFSF11, RAB27A, ATP6V1G2, SNRK

Column: DataSheet_1.xlsx-Supplementary_file_1-Unnamed_278
Caption: R-packages limma (28) and clusterProfiler (29) respectively. The gene set libraries for GSEA ( **Supplementary File 1**)  Gene set library for GSEA  Click here for additional data file
Genes (73): TCIRG1, ARHGAP1, EFR3B, EPHB2, OR10P1, EGR3, KLHL13, EDC3, GAPDH, SERTAD3, GZMH, GRIK1, GLIS2, ATP6V0E1, HJV, MEN1, PEX2, MAPK1, TOPBP1, SYT10, XCL2, CHEK1, TRIM28, UBE2L3, MAPK12, RPS16, SOST, ITGA9, STK39, EXO1, SNX4, FLT3, HRH4, IL12B, NUP188, KIF20B, GDI1, RGMA, ARRB2, P3H3, ARHGEF7, HHEX, ITGA7, CACNG8, CUL1, RAD50, MAFB, IRX1, DHPS, TRIM13, SP140L, WDR5, E2F1, CEACAM6, PRG3, MIF, P4HB, COPA, TRPS1, RNF14, SNX9, ACKR3, NGF, SRCIN1, AVP, MYL1, WIPI2, PSMD11, POLR2I, SLC14A1, CALR, HECTD2, ID1

Column: DataSheet_1.xlsx-Supplementary_file_1-Unnamed_279
Caption: R-packages limma (28) and clusterProfiler (29) respectively. The gene set libraries for GSEA ( **Supplementary File 1**)  Gene set library for GSEA  Click here for additional data file
Genes (71): NPBWR1, VEGFA, ABCC5, EP300, WNT1, USP19, KCTD11, ATP2A3, EGLN2, SOX9, DDR2, NFKB2, CSNK1D, KALRN, SCYL2, PTPN14, DHX9, ADIPOQ, SNX5, EPHA3, C4A, MLLT1, CCL8, POLR2I, SUMO1, CHRDL1, MRPL4, ITGA6, GHRL, HSP90AB1, DERL1, POLR2J, ZNF703, OR2T35, ATRX, DTL, ID2, SPAG9, PRG2, CEBPA, TIAM1, PSMD10, TNFSF18, RPL13A, EPHA1, ZACN, ZNF655, MAP3K21, RPS6KA4, DCTN1, TNFRSF25, SFRP2, MYO1C, SMARCA2, ID3, CDK2, KCTD21, P3H2, RAB3B, FBXO4, TSN, SETDB2, ATP6V1G3, ITGAV, FGF1, HID1, UHRF2, PPBP, GLIS3, PCBD2, CDC14B

Column: DataSheet_1.xlsx-Supplementary_file_1-Unnamed_280
Caption: R-packages limma (28) and clusterProfiler (29) respectively. The gene set libraries for GSEA ( **Supplementary File 1**)  Gene set library for GSEA  Click here for additional data file
Genes (70): RPS15, IL12A, XBP1, APP, PXT1, RPGR, SCRT1, SSTR3, ZNF776, EIF1AD, ATP6V0E2, NIPBL, CHEK2, POLD1, TRIM13, SMARCA4, UBE2NL, VAT1, AKAP13, CTSG, OR8S1, UHRF1, FGF2, SLC4A1, HDAC2, CRH, CD40LG, SLC14A2, ITGA8, PSMD13, DIS3, RAB27A, MAPK9, FAM170A, POLR2J, CX3CR1, SEPHS1, IL34, FBXO22, HRH3, SOS1, CALR, MYLK3, ARRB1, PC, SOD1, CDC14C, FOXRED2, YAF2, ERCC1, BTRC, TGFA, OS9, PPP2R1A, FURIN, COPB2, MYO7A, RAB41, SNX2, ZBTB32, NR5A2, TP53INP1, ID2, KIF17, SOS2, RPAP1, HNRNPA3, HDAC5, FYN, BOK

Column: DataSheet_1.xlsx-Supplementary_file_1-Unnamed_281
Caption: R-packages limma (28) and clusterProfiler (29) respectively. The gene set libraries for GSEA ( **Supplementary File 1**)  Gene set library for GSEA  Click here for additional data file
Genes (72): CCL5, SHC1, LGALS9, FNIP2, TRIM28, ID4, SYNCRIP, MLLT3, CD44, TPD52L1, FXR2, OR2T33, RPS6KA6, FLT4, IGF2BP1, FOXJ1, MMD, EIF4A3, SLAMF1, SIAH2, MIF, ENC1, STK38L, FBXO7, NR5A1, IPO4, XCL1, P2RY4, ACVR1C, EIF4E2, POLR2K, XRCC5, EIF2AK4, ABCC2, AKAP11, GSK3B, TFAP2B, FOXM1, MED23, POLD2, CHEK2, CCDC28B, SRI, VNN1, ZNRF1, LTBP1, MSLN, MAPK10, CCL7, RAMP3, SMARCA2, SSTR4, ZNF534, MED31, DDR1, POGZ, SNRNP35, TNIP1, RAD51, SORL1, DDR2, ATP2A2, IRF9, MAP3K20, RAB44, NPY2R, SORT1, PPP3CB, KIF1A, CAMK2G, ARRB2, SFRP2
